Paper: PMC10847469
Gene lists read by software from the paper's tables and supplementary files (Rummagene). Names were converted to human gene symbols, whatever the organism studied; row order is not kept.

Column: 41598_2024_Article_53410.nxml-Table_1-Compositions
Genes (10): C12orf57, C2, C3, C4A, C5, C6, C7, C9, PLAC8, SUPT20H
